Source: Rummagene, which extracts columns of genes from supplementary tables. Genes are given as human symbols even where the study used another organism, and not in the table's order.

Genes (15): ABCD1, CCND1, CCNE1, CDK2, CUBN, CXCL10, GTF3A, HOXA5, IRF7, OAS2, PCNA, SREBF1, TAP1, UXT, ZNF395
Column: v1.xml-Table_1-Gene_Name

Paper: PMC13761576
